Paper: PMC12322345
Source: Rummagene, which extracts columns of genes from supplementary tables. Genes are given as human symbols even where the study used another organism, and not in the table's order.

Column: sj-xlsx-2-alz-10.1177_13872877251352382.xlsx-AllSamples_AllProteins-Unnamed_1
Genes (763): CFL1 DCD CRK ETFA NCCRP1 AP2A1 HIBADH PCBP1 TPPP ALB IDH3G S100A8 KRT8 RPS25 FAM90A26 HSD17B4 DPP7 HSPD1 ESD ANXA1 HBD HSPH1 CA1 GNPDA1 LDHB PCP4 HSDL2 C1QA IMPA1 GOT1 RAB6B HSPB1 GNAO1 CYCS S100A14 HSPA4 STMN1 COTL1 HAPLN2 ALAD ACAT2 PKP1 JCHAIN KRT23 BAIAP2 BDH2 UBL4A FLG VCL EVPL EEF1A1 MAP2 SRSF2 CCT3 EPDR1 TMSB10 YWHAZ CTSB DECR1 PSMA4 ATP5IF1 RTRAF SELENBP1 H1-4 MSN RPS14 GSTM3 S100A11 TPM4 CSTB DDB1 HSPA4L CORO1A LAP3 TUBB4A CCT5 ACTR2 DPYSL5 PEPD CAPZA2 VCP EEF1B2 HSD17B10 RPL27 DLD CAPZB KRT34 RAP1B APOE ABHD14B CBR1 NUDT5 CCT7 YWHAQ WASL RPS21 GM2A SNCA SYT1 ARHGDIA HBA2 AMER2 KRT73 PSIP1 KPLCE AUH PRDX2 KRT3 KRT27 VCAN SYP AZGP1 MAPK3 GPI CMBL KHSRP JUP GABARAPL2 ARF3 PRDX6 HRNR FGF1 ANXA7 RAB18 AP2S1 PALM SGSH SERPINB5 CCT8 PSMB6 CST3 ARPC2 DPYSL4 DCXR AK1 LMNA CDC42 GDA DSTN TBCB DENR CSRP1 PHYHIPL CLTB TUBA4A ALDOC RPL31 GLUL SEPTIN7 TFG FKBP1A H2AC4 PACS1 PSMA5 SPON1 AKR1C3 FDPS KRT79 ASRGL1 GDI1 DPYSL2 NSFL1C GCSH NAGK RAB8A GGH SIAE COPS3 GSS HNRNPK NEFM RAB7A RUFY3 FLG2 CNDP2 HMGN2 ME3 LANCL1 PPP2R1A ANXA2 ALDH4A1 EEF1A2 ATP5F1A PRDX1 TAGLN RAB21 HBG1 MTDH PDIA4 VTA1 ETFB UGP2 GYG1 PLCB1 FGF12 HADH MAPT GAA TRIM2 NUTF2 PSMD11 KRT14 NUDC RPS3 STIP1 ARG1 CAPG MARCKS OXCT1 BASP1 ACTBL2 FUBP1 GC AHNAK NCOR1 PSAT1 RIDA PRELP PIP4K2A SFPQ NUDT3 KRT2 GGCT MYL12B G6PD RABL3 PYGB EDF1 ENO2 CKAP4 TPM3 UBE2V1 PAIP1 FHL1 SEPTIN5 DCLK1 ACAA2 CNN3 DPP3 PPP3CA PLBD2 DDAH1 ALDH1A1 PEA15 YWHAB FAU BLMH SNRPD2 NRCAM SNCB CSTA ME1 PMP2 LHPP KRT15 HP HADHB CALB1 AP2A2 SEPTIN3 MBP TBCA CALML5 ATP6V1C1 GOT2 SEPTIN11 AHCY SYNJ1 FASN HPX GSR CRYL1 SOD2 PGAM1 PSMA6 CASP14 CYFIP2 MAPK1 DSC1 NAPB RPS13 ST13 MDH1 MAP2K1 NCAN ACADVL SEPTIN2 ACP1 NPEPPS PGD RPL22 FTH1 KRT6A PARK7 FTL LYZ CDC37 RPLP2 TUBB8 SH3GL2 TUBB3 MYH9 TOLLIP KRT13 ACOT13 UBE2N SSB HSPE1 CACYBP CS MVD TUBB2B AMPH TUBB8B PAICS PRDX3 FABP5 RAB2A AKR1A1 PAK1 SH3BGRL C1QB SYNGR3 ALDH2 AKAP12 TNC COL18A1 AK2 CYRIB HSPA2 SUCLG1 NUCKS1 RAB1A ARPC1A TGM1 ATP6V1A RAC1 SBDS NQO1 GDI2 STXBP1 PSMD2 PACSIN1 PSMB9 SYN2 ENOPH1 KRT17 TCEAL5 DMTN GSTM2 PLEC CAPNS1 ACTB ZC2HC1A RAB5C CAPZA1 NDRG2 CST6 CAT ACOT7 HINT1 YWHAE LTF IMPA2 ACTA2 ADD2 FABP3 CKMT1A PTGR2 AP2B1 ADH5 RPL8 LSAMP MAP1B BIN1 ADD3 CLTC IVD RAB6A MAP4 RGN UBA1 LORICRIN PPIB ECHS1 PPP1CB KRT80 KRT86 IGLL5 HAPLN1 PSMB1 EEF1G MDH2 AP2M1 ALDH5A1 TXNDC17 BCAS1 KRT78 BCAN TUBB KRT5 PGM1 HPRT1 ORM1 TF NCAM1 AKR1B1 PSMA3 PHGDH VSNL1 GLUD1 PPP3CB NAGA CRYM ASAH1 NEFL CPPED1 RDX PTGR1 PRR36 S100A13 MAP1A ARRB1 HMGB1 CLU GSN MIF C1QC IDH3A NDRG1 KPRP HMGB2 HNRNPD GRHPR GSTO1 ACO2 ABI1 CNP RNH1 GFAP SERPINB6 ASS1 RPL29 TPI1 HSPA8 RACK1 TKT CARMIL2 A2ML1 PNPO ARPC5 VAT1 H1-5 ALDH9A1 PPIA ATP5F1B SET LASP1 ARPC3 ANXA5 CADM4 PSMB2 IDH1 SPTAN1 HOMER1 VDAC2 TGM3 HSPA5 ACYP1 MECP2 ALDOA FGA S100A16 SERPINA12 DBNL IRGQ EEF1D PIN4 PCMT1 HAGH ATP6V1G2 TXN PLP1 EEF2 ECM1 MYLK PDXP RAB5A S100A7 CNRIP1 KRT32 CA2 DNPH1 NIPSNAP2 HSP90AB1 ALDH6A1 GPHN GPRIN1 UFD1 SSBP1 MAPRE3 ATP6V1E1 MDK GLO1 PRDX5 TNR SRI CPLX2 EIF3I LCN1 SPTBN1 ACYP2 OXR1 FABP7 KRT9 SKP1 DSG1 PAFAH1B3 VIM DYNLL2 SIRPA PDAP1 CFL2 FAM90A12 PPL UBE2D3 PGM2L1 SERPINA3 KRT31 SRP14 LGALS1 DUT AHCYL1 ZNF706 OTUB1 TCP1 FLNA KRT77 PSMA1 PITHD1 RPS18 MAP6 RPL36A CCT6A TUBB4B SERPINB12 ARPC4 SUB1 RPL26 CLIP2 AK3 ALOX12B CRYZ APOD PPA2 DYNLT3 CPA4 KRT19 KRT4 NHERF1 ATP5F1E GSTP1 S100B KRT1 EIF2S1 PSMB7 NIPSNAP3A TPD52 CKB GLOD4 SNCG FAM90A8 DLG4 LGALS7 KRT6B APEH ATP6V1B2 SBSN KRT10 ICAM5 TMOD2 DBN1 TTR FAH KPNB1 TPP1 PLIN3 SOD1 DYNC1H1 NRAS PTMS PEBP1 SGIP1 FCGBP TALDO1 ECH1 SEPTIN8 COPS5 CDSN PSMA7 PGK1 CCT4 MAP1LC3B2 RPH3A KRT16 PFN2 MPST SUMO3 UBE2K ABAT FKBP3 EIF4A2 ENO1 DSC3 TAGLN3 CAP1 CTSD P4HB EPB41L2 TXNL1 NFASC GAPDH PDIA3 RPSA2 WBP2 LYPLA1 IDE RPS26 RAB3A CLIC1 RPS19 DNM1L GNB1 IDH2 FH DPYSL3 TUBA1A SERPINB3 UCHL1 VPS35 PSMA2 SERPINA1 CALML3 UBE2L3 NME1 PLD3 CAPN1 YWHAH KBTBD11 RAD23B FSCN1 SEPTIN9 A2M CRMP1 CLTA RHOA PKM PSMB4 RAB11A SNRPD3 HEXB CCT2 PFN1 RAP1GDS1 CARHSP1 PPA1 PTGDS DCTN1 GPD1L SNAP91 LAMP1 NQO2 ATP6V1D TYMP HEXA TUBB2A ACAT1 RAN CNTN1 RPL12 GMFB PFKM PDE1A CTTN NUCLEOLIN RPS28 IDH3B ARPC5L CAND1 HADHA SCRN1 TLN1 POF1B DLAT SYN1 CYB5R2 HDGFL3 GAP43 PRPSAP2 GRB2 PTPRZ1 CAPS RTN1 PRSS1 UBB SFN HSPA9 HK1 CTSH DCTN2 EPB41L3 PRPS1 CBR4 PPP1R7 YARS1 SORD CRYAB QDPR HDGF HSPA1A ALDH7A1 LIN7C CNTN2 ACTR3 UBE2V2 TPPP3 CTSZ GSDMA DLG2 CALM1 ERMN CFH RAB14 HEBP2 H4C1 ENSA HAL PSMD9 FN3K EIF6 H2BC12 HSP90AA1 GBA1 CTBP1 CAST PSMB5 S100A9 EFHD2 LY6D YWHAG TMSB4X CMC1 LDHA HBB DSP ADD1 TXNRD1 MARCKSL1 EZR OLA1 TIMCC CHL1 RALA

Column: sj-xlsx-3-alz-10.1177_13872877251352382.xlsx-AD-BDTO_PHF-NFT_Interactors-pPHF-NFT_3outof5
Genes (44): AK1 GPI CA2 ENO1 HSPA8 CAMK2B CBR1 PRDX5 HNRNPK GLS UBB PIN1 VIM IDH2 PRKDC STXBP1 SCRN1 MAPT NEFL PSMC3 PURA MAP2 DNM1 GRIA2 CNDP2 MYEF2 PSMD11 SSBP1 ATP6V1B2 RPS3 PSMC2 SH3GL2 PRDX6 MAPK1 TRIM28 HSP90B1 PPIA VCAN SQSTM1 LANCL2 PSMD2 TKT PGAM1 CAMK2A

Column: sj-xlsx-3-alz-10.1177_13872877251352382.xlsx-AD-BDTO_PHF-NFT_Interactors-BDTO_AD
Genes (70): LGALS7 CKB LYZ S100A7 UBB HSP90AB1 PTMS ACYP2 EEF2 NUTF2 HSPB1 TUBB2B NIPSNAP3A HEBP2 SOD2 JCHAIN FCGBP HEXA COTL1 LY6D HPX FTH1 S100A11 FABP5 MAPT MYH9 GAA DLG4 CYCS BLMH HDGF TPM3 PMP2 CTSH DNPH1 NCCRP1 SFN CTSZ S100B LGALS1 LMNA PLEC MAP4 HEXB HSPH1 CTSB AKR1C3 NRCAM HMGN2 SERPINB5 FTL SBSN A2M SET NCAM1 SH3BGRL DUT TUBB4B TUBB TUBB2A MBP BDH2 CTSD PRPSAP2 SERPINB6 TYMP CNTN1 HRNR PPL RACK1
